Paper: PMC11839610
Gene lists read by software from the paper's tables and supplementary files (Rummagene). Names were converted to human gene symbols, whatever the organism studied; row order is not kept.

Column: DataSheet1.pdf-2-Gene
Genes (12): CD36 CDKN2A FGF2 IL1RAP MYC NOTCH3 PDK4 S100A11 TLR3 TNFRSF12A TRAF2 WNT2
